Source: Rummagene, which extracts columns of genes from supplementary tables. Genes are given as human symbols even where the study used another organism, and not in the table's order.

Genes (894): HSD17B12 PARG SPINT1 UPF2 PCYOX1L IDH2 S100A1 NCKAP1 RPAP1 GSTZ1 ECPAS HDGF COQ9 PPA2 UPF1 LMCD1 RDX CIAO1 CDK5RAP3 LSM3 IRF6 PCID2 TAGLN2 RTF2 MSTO1 CTSZ GMPPA ARHGEF1 LUC7L2 COPS4 METAP2 DLG5 SUGT1 CTSL TBC1D5 OAS3 MMUT PRDX1 LDLR ASNS SH3GLB1 OCIAD1 XPO7 BCAM GCA KTN1 TRAPPC6A DBNL AK3 ZYX TACC3 PAF1 MAN2A1 TRIM16 ENSA SRM DUSP12 POLA1 RABL6 SLC27A1 TSEN34 HSD17B8 CORO1C ELOVL5 FITM2 ASS1 HMGB3 RNGTT EPHX2 MARCKS RAVER1 FKBP15 TRMT6 ANXA11 DHCR24 TXLNG GPAT4 PGM1 ACSL3 FLVCR1 CYP1B1 NFKB2 BAG5 PDXK GINS3 DHRS7B NPEPPS ANKIB1 PRIM2 PSMB5 PHGDH TMCO1 SUPT5H S100A11 GLDC COLGALT1 MYO9B PABPC4 INTS4 SLC35E1 PSMC6 PSIP1 SCRN1 FASTKD5 PGAM1 CAPRIN1 MLF2 CCDC47 LRATD2 NEDD4 NUCB1 USP9X NOSIP RSF1 NDUFA9 PPP3CA TBCC USP35 AAAS MRTO4 AAMDC HADHA GLRX UFL1 DHFR RBCK1 GALNT7 PHPT1 EXOSC7 SLC12A9 WASL PTPN11 GTF2E2 NSF CORO1B PYCR2 NR2C2AP ACOT13 MYO1E SLC35A4 NT5C3A RNASEH2A TBCB TBCE TATDN1 PRKDC FLII PAPSS1 TPD52L1 CHAMP1 ATL3 ALCAM LSM4 RTKN HSPH1 SNRPF ANK3 CES1 PADI3 HARS2 PARP14 OGDH TIMM9 SYAP1 GSTK1 RNPEP LZIC PFDN4 PSME1 S100A14 DYNC1LI2 MAVS KPNA6 TRMT5 DHPS CLIC1 REEP6 NDUFV1 DDX17 DDX59 SNCG BAG4 HARS1 LPCAT3 SSRP1 NDUFV2 GRPEL2 LIMCH1 LGALS3BP PIGK RBM8A WDR77 RBM39 THUMPD3 IMPDH1 COPS8 LRRC1 SRC DCPH1 BKGD PTPN1 DOCK7 HSPA4L THOC3 PPP5C LMF2 NASP MMS19 SRI HSPA14 ARMC6 CLCC1 SUB1 GCLC LDHA STK24 LONP1 LRPAP1 HSPA5 YWHAB CPT1A FAM3C CC2D1A UNG TRMT112 CKS2 KPNA2 CHORDC1 NAMPT TMEM165 PRDX4 TUBA4A PREP MTHFD2 GTF2F2 ACAT2 MVB12A RBM3 SLC25A6 LIN28A CYRIB CDK4 ADNP HMGCS2 LACTB2 ETFA HADHB DOP1B PFDN1 HERC4 GNPNAT1 ALDH7A1 ELMO3 SARNP CIAO2B ECH1 PCLAF GOLPH3 S100A4 ABHD12 UNC13D SEC24A P4HB STRN3 SLAIN2 FKBP8 SMC1A NELFA SEC62 WDR70 POLA2 VCL CDK6 MAGED2 HLTF ZC3H15 OGFOD2 ARL8B HDDC3 TSLIG3A HOOK2 NAP1L4 NT5DC1 CASK RAB7A BLVRB ECHS1 PMVK MRRF AIP SMCHD1 AR WDR1 SLK PBK UCK2 RMDN1 FTSJ3 VPS4B LARS1 CPNE3 RNF31 AHNAK CBR1 SPR RPS6KA3 SH3BGRL GAPDH CPD UBA5 GNS PDS5B UNC93B1 AKR1C3 ACSS2 PPT1 ALDH3A2 VPS37C WASF2 RACGAP1 NAGA RRM2B PSMB1 RTRAF BACC1 MLH1 BTF3 ACAT1 PSME2 NFIC EPPK1 HYOU1 FAAH RUVBL2 MCMBP CAPN1 GFM1 PPIF CRYZ CRTC1 ACO2 ACOT9 ARHGAP5 PRKCI ALAD ARPC2 ESRP1 HAUS8 CLINT1 MCCC1 OSBPL8 TMEM205 FH TXNRD1 CSTF2 DCAF5 PRMT5 DRG1 SDR39U1 NLN OGDHL PES1 HEXA NDUFS5 SPTLC2 CDC123 SAR1B CHERP SCRN2 EBP TXNL1 WASHC5 QNG1 EIF5B TAP2 SEL1L PPIP5K2 ATPAF1 RAB9A OTULIN GET3 AKAP10 BPNT1 CYP51A1 ERGIC1 ANXA6 DKC1 DHX36 PRC1 EIF2A SUPT16H GSTM4 SEPTIN6 CKB DCUN1D5 ALG12 INF2 MIPEP BCAS1 FBL FBXL18 TCAF1 FGFR2 TMT1A ACAA2 CSDE1 MTA3 MRPL46 POMP MYH14 FDFT1 MRPS2 ATP1B1 HSPA4 FASN TTN SQLE TEX2 FIBP GYG1 PALS1 UTRN CYB5A ZWINT GNPDA1 ALDH5A1 RABGAP1L SMPD4 NT5C2 DIS3 EFHD2 ACACA LRBA CAPS FADS2 S100A16 SDHAF3 NQO1 NELFCD AK2 GATAD2B GPKOW IVD GSS SEZ6L2 ATP2B1 DUSP23 GMPPB SDF2L1 AP1S1 SEC24C GCSH ECI1 ATP13A1 CCDC97 GOT1 HEXIM1 OXCT1 CAPNS1 PC NMRAL1 LAMP1 TES ACTL6A BLVRA HIBCH NAP1L1 GFPT1 SLC1A4 GPD2 ACTN4 DPP3 HDDC2 SHPK CHMP2A FADD FIS1 GLO1 CETN2 PPCS GATD3 PKP3 SCCPDH MDH1 EMG1 ISG20 ARF6 GTPBP3 IPO8 HSDL2 NAV3 ANP32B TPMT APEH SRA1 IRF2BPL MLPH NHLRC2 RARS1 XPNPEP3 CASP14 SNW1 ACSL1 DNAJA1 CKMT1A LRRC40 MYDGF UBE2D1 PMPCA GMIP MTARC2 MARCKSL1 DHTKD1 PAIP1 TOM1L2 LRRFIP1 VTA1 MAPRE3 RRM2 LIPA GXYLT1 SMAP2 HINT1 COPS3 ATP1B3 UCHL5 FANCI DBN1 USO1 UBQLN2 ENPP1 TJP2 GAMT GRB2 GINS4 CAMK2D AP1M1 GTF2I TRMT1 EDC3 RTN4IP1 ACADVL NT5C SRSF10 HDHD2 MVK BABAM1 RUFY1 DSP GSTM3 CYFIP1 PTGR2 DNAJC1 TECR SRPRA ITGA6 BRK1 PQBP1 DCAF7 UBE2M SLC27A2 FUS MTHFD1L TYMP EPHX1 CHMP4B TACO1 PURA B4GALT5 DLG1 POLR2H NECTIN4 DOHH NT5DC2 TNC APEX1 LGALSL IPO4 CASP7 NACC1 PLOD1 CCDC124 USP5 RAB11FIP1 AIFM1 PYCR1 CDK1 CERS2 TPM4 PRKAR1A RAB4A COPS7A SSR4 PURB ARF5 TMF1 VASP PAICS TOR3A DYNLL2 ANXA1 LIG1 CRADD LSM8 ARIH1 PREX1 TFAM SQOR SH3GLB2 S100A10 PTGFRN CD2AP RELCH GNB1 CUL4A LDHB UFC1 ACSF2 PGM3 MACF1 QSOX1 HEATR3 TPT1 SUCLA2 SNX3 RAB3GAP2 ASMTL NR2F6 AHSA1 NNT TTC1 GSTO1 TUFM ACADM NDUFAF4 IARS2 TSLIG3B SRD5A3 ATG3 BYSL ARPC3 UAP1 MTAP PPP4C ADA PRXL2A PPFIBP1 STUB1 IPO5 GMPR2 EXOC4 TWF1 U2AF2 PSMB8 ALDH1A1 PPP1R12A CAPZA2 LGALS1 TRIO UBE2L6 DARS2 STMN1 NARS2 DSTN GANAB INTS1 AKAP9 TSNAX ASCC1 DOCK5 ME1 NSDHL PSMB4 FERMT2 COASY GAA TOP1 NEDD8 ASPH EML2 PCYOX1 MTMR12 MAP2K3 XPO5 P3H1 STX12 MYO1B PABPN1 RAB25 UFM1 DCXR CLN3 NADSYN1 PRPSAP2 ETHE1 OSGEP THEM6 YBX2 CALB2 NDRG2 APOO ARHGAP35 ISOC2 TRIP12 SDF4 OTUD6B ACADS RSU1 TMED5 PPP2R5D PEX3 SUMO1 SELENBP1 IKBKB PDCD6IP ARHGEF6 SERPINB1 TRIM28 USP47 ETFDH PGLS FAM177A1 MCCC2 TIMM8A AARS1 FTO G6PD BASP1 NMD3 OLA1 TPI1 IMPA1 THBS1 GSK3A NIBAN2 MYO1C HMOX2 COX4I1 CPT2 SLC25A13 RAP1GAP NAA50 INTS3 L1CAM EPS8L1 PDIA3 RAD23A GGCT XRN2 PNP SCAMP3 SCFD1 RAB5C SERPINH1 YARS1 GLB1 ECHDC3 USP8 BCKDK ACADSB PLPBP TCERG1 SPG21 QRSL1 MAGED1 CAPN2 RPUSD2 GGCX SHTN1 NAPA CAMK2G TIMM50 TOR1B POLR2A TBL2 LARP4 ITGB5 SLC25A3 PGD AP1G2 FUT8 NHERF2 AKR1A1 KPNA4 MCM3 PPP3R1 FKBP5 PTP4A2 DLST PCK2 GPS1 DEK CCDC6 ENAH SMS LAGE3 DBT AKR1C2 FANCD2 MZB1 CLGN MEAK7 ITGB1 ACTN1 SRPRB SPARC ERLIN2 RLIG1 TSEN15 AFDN IQGAP1 ARHGDIB EPS15L1 CDK5 NUP62 FNTA PAK1 MARS2 GLG1 SEPTIN7 PRDX3 GMFB ALDH1B1 RANGAP1 UBLCP1 NDUFB10 SAR1A TLK2 ARPC5 FBXO30 NUDT5 AGK CBR3 SLC2A1 ZNF622 PXDN TMPO NQO2 EEF1G C10orf88 UBAP2L COPS6 SPTBN2 BAIAP2L1 IMPA2 RDH13 XTBD1 PRAF2 CNN3 HCCS CKS1B SEC23B ITCH B2M PFKL TM9SF2 UGGT1 AGR3 PDK3 SNAP23 MYOF FABP5 YAP1 TMTC3 DHRS1 PRCP NDUFA8 HSPA9 RAB18 RNF14 DPM1 DDHD2 SNRNP200 PDCD10 RRP12 TARS1 NBEAL2 ETFB WDR13 ABCF2 CD59 DLAT SERPINB5 COMMD4 GAK CASP3 SND1 TRPS1 NOL3 CUL3 IDH3A REEP5 CLPX NDUFB9
Column: 41598_2020_64534_MOESM3_ESM.xlsx-Supp_Table_S2_-_sig_proteins-Gene_names
Caption: SUM52/MFM223 ratio, and 450 proteins had a low SUM52/MFM223 ratio (Fig. 1b; Supplementary Table **S2**)  Supplementary Table S2

Genes (20): MTOR RPS6KA1 MAPK1 MAP3K2 RPS6KA3 SGK1 MAP2K2 MAPK3 PAK1 MAP2K1 MAP3K1 AKT1 MAP3K8 BRAF PRKACB JAK2 AKT2 MAPK9 GSK3B CDK1
Column: 41598_2020_64534_MOESM8_ESM.xlsx-MFM223-Node_Name
Caption: active in the test sample. The output of this analysis (Fig. 3; Supplementary Table **S7**)  Supplementary Table S7

Genes (20): PAK2 MAPK1 RPS6KA3 AKT2 AKT1 RPS6KB1 CDK1 RPS6KA1 MTOR MAPK3 PRKCD MAP2K1 MAPK14 SGK2 SGK1 MAP3K8 BRAF MAP2K2 RPS6KB2 MAPK13
Column: 41598_2020_64534_MOESM8_ESM.xlsx-SUM52-Node_Name
Caption: active in the test sample. The output of this analysis (Fig. 3; Supplementary Table **S7**)  Supplementary Table S7

Genes (138): RPS6KB2 TEX2 RICTOR ASAP2 EIF1 SLC9A1 NDRG3 GOLGA5 NIBAN2 GIT1 TRIM56 DIDO1 AHNAK ACLY TBC1D4 TOM1 KRT18 GBF1 CARHSP1 GOLGA4 INPPL1 TRIP10 MATR3 PANK2 GAB1 CCDC6 AKAP1 DCP1A RTKN LARP1 DOCK7 PATL1 GPRIN1 ANXA4 UBE2O DLG3 CAMSAP1 FGFR2 RALGAPA1 LMNB1 PLCG1 BAD NCK1 STAM2 SEC16A PHACTR4 LMNA SART1 EIF4EBP2 DYNC1LI1 PRKCD REPS1 CDC42BPA ULK1 ARHGAP35 GIGYF2 GTF2F1 ZDHHC5 MAVS CTTN NCBP1 PKP3 ZC3H7B EPB41L2 PDZD11 PLEKHS1 ITPKB RALGAPB RAB13 C11orf52 RPS6KA1 DYNC1H1 TRIM47 SH3GL1 TACC2 MAP2 EFS ASAP1 MCL1 DOCK5 EIF4EBP1 MYO18A EIF4G1 GSTM3 RAB10 SCYL1 TCOF1 EMSY MTUS1 MARCKS JUP ETV3 NEDD4L SOS1 ARFGEF2 EPS8L1 PIP4P1 AGAP2 ITPR3 STMN1 SAMD4B TBC1D5 MICAL3 PTTG1IP ARHGEF12 DAP MARK3 PPFIBP2 AKT1S1 ZBTB21 RTN4 PXN ARHGEF16 APPL1 PDCD4 RPS6 FASN SPAG9 VIPAS39 LSR NDRG1 EPS8L2 CIC PALLD TMPO CAST MIDEAS CEP170B PUM1 TANC2 MAPK1 PLEKHF2 SPTAN1 SH3BP4 MPZL1 ARPP19 IER3 NOP2
Column: 41598_2020_64534_MOESM7_ESM.xlsx-SUM52_hits-Gene_names
Caption: abundance of 21 phosphopeptides in SUM52 (0.7%) and 21 (0.8%) in MFM223 (Supplementary Table **S6**)  Supplementary Table S6

Genes (118): CDK16 ABCF1 FGFR2 AHNAK WDHD1 NDRG3 PFKFB2 UBXN7 MAPK1 STK10 LARP1 USP5 CLCC1 ZYX TANK TMF1 ARHGAP35 RPS6KA1 PATL1 PRRC2A NIBAN2 EML4 ZNF609 TSC2 MAPK3 PXN MYCBP2 CHEK1 CTNNB1 ZFC3H1 CCNL1 GTF2F1 RNF113A UBR4 EIF4EBP2 DIDO1 RAF1 C11orf52 SRCIN1 LARP7 PANK2 FLNA TOM1 PLEC HSF1 NCK1 EIF4EBP1 CIC PHKA2 NCBP1 AGFG1 FBL ZBTB21 FOXK1 NEDD4L EIF4G1 ARFGAP1 CUL4A MORC2 RPS6KB2 MAPK7 LIMA1 CTTN URI1 TBC1D4 TRPS1 TPR LRRC41 SPAG9 CCDC6 LCP1 TACC2 DLG5 TSLIG2 TMPO PRKD2 PPP1R10 DLG3 LAD1 BAD RPS6KA3 KIAA1671 AKAP1 MARK3 EPS15L1 RALGAPB MIDEAS WIZ POLR1F STMN1 CEP170 ZZEF1 BAG3 RPRD2 EPS8L1 TNS3 CHAMP1 UBA1 EML3 ZC3H7B ANK3 MYO9B ZC3HC1 IRF2BPL GIGYF2 TBC1D5 ULK1 AKT1S1 PRKCD ERF MYC FAM193A PPP6R1 EPS8L2 TOPBP1 VPS13C KIF4A ZMYND8
Column: 41598_2020_64534_MOESM7_ESM.xlsx-MFM_hits-Gene_names
Caption: abundance of 21 phosphopeptides in SUM52 (0.7%) and 21 (0.8%) in MFM223 (Supplementary Table **S6**)  Supplementary Table S6

Genes (360): HERC1 TJP2 G6PD KIF1A SQSTM1 VCL CDR2L MAP2 GCN1 CAMSAP1 EFS ATXN1 ERF CSTF3 WWTR1 FAM169A FRMD6 ATP2B1 MLPH CNNM3 ARHGAP35 OSBPL11 JUP TOX4 SYNJ2 PDAP1 TRAPPC1 RTN3 UTRN CTNNB1 PARD6A EPS8L1 PIN4 PSEN1 C2CD5 KIF1B OGFR TK1 ZDHHC5 SMC4 SLK SYNRG DDX55 SNAP23 CTPS2 DNAJC1 PCDH1 ZNF446 RPS21 PSME2 CTNNA1 EIF3J ALKBH5 SIPA1 SKA3 BAG3 TNS1 WDR26 RPAP1 CHD8 FGFR2 PALLD VGLL4 DYNC1LI1 ARHGEF2 IQSEC2 HARS2 GFPT1 NECTIN2 TBC1D2 CTPS1 EDC4 SRPK2 PDLIM4 RSF1 CDK18 ULK1 PURB NHERF1 MCM2 CFL1 PTPRU RGS3 AKAP9 ZC3HAV1 DBNL DSP DHX16 CCNY FKBP15 XRN2 CCDC149 UPF1 MISP PTPN21 PDXDC1 LMNA SNTB2 MAVS GTF3C2 ZC3H4 NDRG2 CDK17 RTKN NIBAN2 TSSC4 CALU H4C1 ANK3 HECW2 WWC1 LLGL2 CSNK2B TANC2 PLPBP DDX54 TMEM132A LRRFIP1 FIP1L1 FLVCR1 PDHA1 ATP13A3 MCMBP SEC16A CHMP2B JUNB FBL ARFGEF3 PABIR1 TRAPPC10 ABCF1 DOCK7 TRAFD1 RANBP10 DSTN AHNAK IVD FOXA1 PTPN12 MTMR6 BCLAF1 CNOT12 SYTL1 EPS15L1 SEC61B ACACA BUD31 FBRSL1 VAMP4 RAB11FIP1 PPP1R35 PROM2 TBC1D10B KIF13B SH3RF1 NELFE STK3 PAK1 ELL FANCI SIRT2 SHANK2 MAGED2 DCTPP1 DLG5 MAP3K20 OTUD5 CADPS2 SDE2 KPNA6 SLC7A5 SDAD1 TCEA1 ZBTB21 HDLBP LIMCH1 KLC3 SH3PXD2A CYSRT1 RNF123 C2CD2L DLG1 TEX2 REEP4 GIGYF2 BAD CASKIN2 NDRG3 FHOD1 MYO9B SMG9 ANKFN1 IQSEC1 MTDH DENND4C FNBP1L MORC2 ARHGAP29 DUS3L MPZL1 CDC23 RTN4 CDC42BPG KHNYN TPD52L1 LATS1 SORCS2 MEF2D LRCH4 CCDC120 CNNM4 TXLNG PDS5B UBE4B TP53BP1 TPI1 RALBP1 APEH RPS6KA1 TRIM47 TBC1D25 PRRC2B GPSM1 APOB TAGLN2 LRWD1 PFKFB2 NUCB1 WBP1L SMARCAD1 PRKD1 DVL3 TFPT PJA2 CARHSP1 BYSL RBM12 STAM2 CEP170B PKN1 LIG1 MLF2 ARHGEF35 SRGAP1 RAP1GAP CRACDL SLC26A6 CTTN RAD18 ANKRD13D EMD RPS10 TACC2 IRF2BP1 SACK1H EPPK1 EPN2 LENG1 DKC1 UBR4 NUP214 PTGFRN UNG BRF2 APPL1 SAAL1 NPM1 DYNC1LI2 ADAM9 EEF1D DIS3L2 OCIAD1 FLOT1 PTMA BOD1L1 SPATA2 MTMR3 PUM1 PHF6 XRCC4 BAIAP2L1 GATAD2A DLG3 EIF4B PPFIBP2 HNRNPU MAP1B CTNND1 FRY EEF2K BCL9L SOS1 TOM1L1 PRRC2A TRPS1 ARPP19 IRF2BP2 ANKRD34A TERF2IP SASH1 ZKSCAN1 KANK2 EXOC4 CAMSAP2 SNIP1 SHB FOXK1 LDLR HERC2 PLEKHA6 NFKB1 CCDC92 ZYX ACLY ETV3 RBM23 CCNYL1 SAC3D1 PUM2 ACSS2 SGPP1 HNRNPA1 KIAA1217 GYS1 LARP1 LMO7 DCAF6 PHKA2 ERRFI1 RPRD2 CAMSAP3 C1orf21 CCDC86 PODXL2 PHACTR4 ZNF318 TJP3 CLN3 PSMF1 HGS EPHA1 ARHGEF26 ZMYM4 ARHGEF6 NEK9 TFE3 NMD3 PPFIA3 ATN1 MAP4 EIF4G1 PKP3 MARCKS KRT18 TLN1 EML4 DTX3L PPP1R1B TCOF1 VPS50
Column: 41598_2020_64534_MOESM5_ESM.xlsx-Supp_table_4-Gene_names
Caption: high SUM52/MFM223 ratio, and 153 had a low SUM52/MFM223 ratio (Fig. 1d; Supplementary Table **S4**)  Supplementary Table S4

Genes (1085): SLC4A2 RBL2 SMIM1 PPP1R13L EPHA1 OSBPL1A NCOA3 PAXBP1 MAPT DBN1 UTRN PPFIBP1 PKM POLD3 ARHGEF16 CCNYL1 RPS3 ZBTB7A FGD1 ANGPTL1 USP8 AFDN ASMTL SKA3 FRY IGF2R RIPOR1 RPS6KB2 MARVELD2 DHX16 ANAPC1 HDAC4 CSRP1 ZFYVE19 MROH1 SEPTIN8 ANKRD17 CDK16 LDLR PXN DBNDD1 KEAP1 TOR1AIP1 ARL6IP4 WWC1 PARVB LENG1 PPP1R3D MYO10 ZC3HAV1 ARHGEF5 DENND4C ARPP19 CRTC2 CFL1 EPB41 PPL WRAP53 TNK1 GPS1 TOM1 PPP1R3E BCL9L TRA2B TEX2 NFX1 TRIP12 RBBP6 PTGFRN EIF3J CDK18 TRIP10 EMD ENTR1 LRWD1 ATP13A3 ZNF831 RIOK2 CTNNA1 SH3D19 FUBP1 MCM2 NCAPG OSTF1 SRSF6 MLF1 PPIP5K2 KLC4 ZKSCAN1 AKT1S1 ATG4B LRRIQ1 MTUS1 PPP6R3 SF1 PCARE SSH3 STUB1 STIM1 UBE2O EIF5B GCN1 CTNNB1 KRT18 TRPS1 LEO1 APOB MICAL3 ARFGEF1 NRDC BCL7C GOLGA4 CYSRT1 NDRG2 JPT1 HACD3 PTPRU FBRSL1 GTF3C1 SH3PXD2A PDCL AKT1 LMTK2 GAL PDLIM4 SH2D4A ACSS2 SH3BP1 R3HDM2 RERE PABIR2 SCNM1 CTTN MYEF2 ACTL7A PACS1 SNRNP70 TOM1L1 TNS1 CCDC9 PDIA6 CIC SHB SART3 MAGED2 BPY2 PRRC2A DDX42 NAALADL2 DLG1 LATS1 MTM1 ADAM9 KATNIP HDLBP CCDC136 EME1 PWP1 SCRIB LIG1 TIMELESS ERF SORCS2 SPINDOC SQSTM1 TMCC3 FXR2 CNKSR1 SSR1 SLC35H1 SRPK2 ARFGAP1 PTMS E2F8 ERCC6 CANX NECTIN2 RTN4 RPTOR SRP72 MLH1 GATAD2A RPL3 GTPBP1 OSBPL8 ZCRB1 AGAP2 OSBP PCBP1 H1-4 HSPA13 TMEM87A IFT54 BCL2L12 PPIP5K1 OTUD4 ULK1 STARD13 CHLSN AEBP2 CD2AP MIDEAS DYNC1LI2 MAP3K3 FNBP4 GIGYF2 RLIM RETREG2 MCRIP1 NACA PAFAH1B2 RALGPS2 PRKAR2A RAP1GAP ABI2 PGAM1 FASN TOE1 EPN2 LMNB1 KANK2 ANXA4 GBF1 PIP4P1 KLC3 EFS VPS50 TPI1 TMEM132A MARK2 SERBP1 FOXO3 TRIM56 MSH6 FBL RBM12 CRACDL DDB2 SMARCAD1 ANKRD13D PHRF1 HOXC11 HSPB1 NCK1 NBEAL2 MAP3K1 PANK2 SMAP2 ARHGEF18 SIPA1L1 CUL7 DNAJC1 NPDC1 TRAFD1 DSN1 PTK2B FNBP1L CPD PKP2 NCOR2 RAPGEF6 ATRIP TP53 KPNA4 SRSF9 PRKCD SMARCC2 JUNB USP34 UNC13D RSL1D1 FLVCR1 ARGLU1 NUMB TMEM45B EIF4EBP1 PSMA3 ZFYVE26 AAGAB CHMP2B PEA15 KDF1 STK3 UBE2J1 TTN MINK1 TANK KTN1 KPNA3 STX1A ATN1 HNRNPLL MICALL1 NUSAP1 SMPD4 HUWE1 ALKBH5 MAP3K2 FHOD1 UCKL1 DCP1B MTA2 LEMD3 OPTN FOXK1 COPA RETREG3 EHBP1 PTDSS1 UNG PDCD5 C10orf88 WAPL PSEN1 IRF2BP1 GPRIN1 EFR3A MDM2 SPIRE2 LIG3 PRKD1 AMOTL2 RFX6 KHSRP CLDN3 CHD8 MACC1 KIF26B LMNA ANLN NECTIN4 SUGP1 EEF2 LSR SEC16A YBX3 UBR5 MLLT11 PUS1 EIF4ENIF1 IQGAP1 PHF6 SEC61B NUCB1 PRPSAP2 WASL YRDC GIT1 NDRG3 ZMYND8 HNRNPA1 DDX54 RBM33 SNX2 RALBP1 RNF113A TBC1D30 SNRNP200 TBC1D2 MIA3 KIF1B SUDS3 CLIP2 LARP4 VPS51 ATP13A1 DCAF6 SUN2 DCAF8 WDR44 SCAP JPH2 JUP PPFIA3 EIF2S2 ARHGAP29 MLXIP ARFGEF3 UBE4B PRKAB1 SLX4IP TMX1 VGLL4 RAD18 TFPT HCFC1 ARID1A DRG2 ARHGEF6 ATP5PD PPP1R35 SGTA PCYT1A BOP1 MYO6 TMPO CCDC6 SCFD1 SPICE1 ANKS1A KRTAP13-3 PSMA5 PDXDC1 CDT1 DYNC1LI1 PRKAR1A EPS8L1 ZDHHC5 SEPTIN7 HDGF MYH9 ECT2 FIP1L1 ZNF598 TLN1 SRRM2 SRGAP1 VPS13D SORBS3 ABLIM1 WDR70 APEH AHNAK TAF3 LIN9 RPL13 RBM15 PCM1 ADSL CCNY TRIM47 BZW1 RPLP2 DNPH1 ACLY PDZD2 DDX46 SH3BP5L DNMT1 NAP1L4 SND1 SCAF4 HSP90AA1 AMBRA1 C2CD2L IRF2BP2 PGD ATG9A MISP CLCC1 MTMR6 XRCC4 ATP11B TACC1 CHEK2 ESYT1 GORASP2 DDI2 MAP3K7 PTGES3 BYSL DDX55 RGS3 CEP350 CEP170B ETV6 PDAP1 BAG3 STMN1 CFL2 MAPK1IP1L PA2G4 PRP4K RSF1 TRAPPC10 XPO4 DTD1 OSBPL11 TBC1D10A TSC22D4 OSBPL5 CAMSAP2 RPS21 SLC38A10 ANK3 SH2D3A USP7 LRATD2 BLTP3A PGM3 NELFE TBC1D10B ARFGAP2 NCBP1 LGALSL SGPP1 MEAK7 NCOR1 COPE SLC26A6 ZRANB2 MAP1S CLSPN ARHGAP35 NPM1 RICTOR ZNF609 FAM110B ERBB2 ABRAXAS1 ANKZF1 SRSF10 ABL2 RAB11FIP5 DCP1A LRCH4 TFIP11 KIAA0319L RABEP1 PLCG1 NEURL4 PDZRN4 RFFL TBC1D5 ARHGEF35 UBXN7 LIMA1 BET1 KLHDC4 CNNM4 SKIC2 CASZ1 NFATC2IP DLGAP5 APPBP2 PPFIA1 LYST ZBTB7B NCOA5 HNRNPA3 SPTAN1 PKN1 ALDOC TOP1 PCDH1 PFKL SRF INPPL1 HDGFL2 PPAN EEF1D PJA2 NSUN2 ATXN2 ZNF316 SMG9 CDR2L LRRFIP1 PUM1 EHBP1L1 SIRT2 USP20 CCDC85C EPS15L1 FLOT1 ZC3HC1 EPB41L2 BCAR3 HNRNPM NDRG1 GATAD2B CRTC3 PTPN11 ATXN1 IRF2BPL ALS2 CHCHD6 PTPN21 ARFGEF2 LPP FBXW9 KDM1A MAT2B NIBAN2 EXOC4 FXYD3 PHKA2 AHCYL2 PFKFB2 BCLAF1 SNRPC RPRD2 SRRT NONO SPAG9 MACF1 ISCU EEF2K ARHGAP12 SLC43A1 FRYL ATRX NBAS HSPD1 TLE3 IVD PGRMC1 TMSB4X RPS6KA1 EEF1G USP39 ABLIM3 ARHGAP10 ETV3 DTX3L CDC42EP1 PTPN3 KLF3 RAF1 MAPK1 ASAP2 PEBP1 ARHGEF2 RPS6KA3 SIPA1 DLG5 TRIM28 PARD3 SLC9A7 GTF2F1 GRB7 LAMA2 CLASP2 DOCK7 FLYWCH2 HSPBP1 NUCKS1 MAVS ALDOA BAG6 SH3RF1 EDC4 DUS3L TPD52L1 BRAF MATR3 SOS1 C2CD5 NMD3 GAB1 GRB10 ITGB4 PDZD11 WWTR1 PFDN4 BOD1L1 ATG16L1 PTPRJ HSF1 HIRIP3 AP3D1 FAF1 RANBP10 HSD17B7 NDE1 PROM2 FBXL20 RNF20 CARHSP1 EIF4G3 PABIR1 PGLS PURB SLC9A1 STAU2 WDR62 OTUD5 PATJ KANK1 DBNL DENND2D MON1A CCDC149 CDK17 CAMSAP1 ZNHIT6 MPZL1 BET1L DAB2IP PRKDC KCTD19 NUP107 CCDC86 PAK1 FCHO2 EIF4EBP2 SON MCL1 ZYX EIF4A3 CAMSAP3 PDS5A GIGYF1 LARP7 MAX GAS2L1 MAP4 GPN1 CTNND1 STX10 FHIP1B REPS1 RALY UIMC1 MARCKS FLNA ACACA ELAC2 KIFC1 VAMP4 ERCC5 DENND1A MRE11 SF3B2 POLR2M RAPGEF2 RRP1B TFE3 INPP5J THRAP3 EPS8 SEC31A NANOS3 ANKLE2 TBC1D1 C6orf132 PLPBP CDC37 XRN2 NEDD4L TK1 WBP1L EFHD2 ECE2 FGFR2 ANAPC2 SMC4 KCNB2 LMO7 TPD52L2 WBP11 DHCR7 PACSIN3 ZC3H18 PPIG EIF3K SHANK2 RPS3A RAD23B WDR59 HNRNPK DST CD80 PLEC SAMD4B CDC23 SNAP23 ILKAP IWS1 CDK11B EPPK1 PLEKHF2 RNF139 CLIP1 SH3BP4 MYO18A CCDC97 KPNA2 ITPR3 TNIP1 PRCC FKBP3 FRA10AC1 CDK13 CBX3 RABEP2 THUMPD1 INF2 AJUBA VCL MYCBP2 CLDN12 CLN3 MTMR9 DLG3 SEPTIN5 SZRD1 PITPNA CUL9 FAM174C TOMM70 ELL EIF3A ANXA2 TANC2 ICE1 DOP1B HDAC2 SEC22B MAPK14 LSM14A PHACTR4 RRM2 NRBP1 RTKN KIAA1217 ZSWIM8 NUCLEOLIN KHNYN R3HDM1 GAPVD1 PPIL4 FXR1 SNIP1 ATP2B1 NHERF1 ORC6 TPD52 REEP4 ADA2 ERBB3 HARS2 RABL6 KDM5C MAP2 SYTL1 TCEAL3 KPNA6 FIGNL1 ANKRD28 PRRC2C TRAPPC1 KAT6A FTH1 LARP4B DCTPP1 GINS2 ARHGEF11 CDK12 UBN2 CLK3 BRF2 NELFB NUMA1 GYS1 ADGRL1 PRKD2 SACK1H KIF13B EXO1 ABCC1 RNH1 PSMD1 CTPS2 FKBP15 ITPKB APC STK10 TSC22D3 PATL1 BBLN IFT43 ASAP1 ARHGEF37 SRRM1 PKN2 SORT1 NIPBL RPL23A PGM2L1 ATG2B PODXL2 CCDC120 MAP2K2 ARHGEF10 CSTF3 RBM17 KIF1A ADCY6 RAD9A RAB11FIP1 DTL RPAP1 RANBP2 TJAP1 PPP1R7 DYNC1H1 CAD CLASP1 HMGA1 HOOK3 SNX17 PKP4 RIMS2 CDC42BPG ZZEF1 TMF1 TJP1 PARD6A PIN4 RALGAPA1 MAP1B G3BP1 EML4 CUL4A FRMD6 TBC1D25 GFPT1 STRIP1 LUC7L2 PLEKHF1 PI4K2A TBC1D2B NCKAP5L ABCF1 PSME2 PPP1R1B TAOK1 NF1 C1orf21 OGFR DAPK2 MAPK13 TRMT1 WFS1 CNNM1 DLGAP4 TCP1 MCMBP FGD5 PTMA HEXIM2 AAK1 FAM169A EIF4B DHRS4 RBM44 SPDEF BAD MAST3 KCNC4 TMEM40 DIDO1 G6PD RBM34 SCYL1 CCNH RSRC2 H4C1 ITPRID2 PDS5B LASP1 PDHA1 CDK1 AFAP1 NSFL1C APPL1 CNOT12 GTF3C2 NEDD1 NAGK TJP2 HERC1 BUD31 C11orf52 DSTN PRDX6 TOX4 RAVER1 RBM39 PUM2 SRC LRRFIP2 DDX41 RNF4 RAB3IP UNK PSEN2 IQSEC1 LARP1 SDE2 SRSF2 WDR26 DCAF5 TCOF1 YAP1 DCAF1 BORCS8 PAK4 MLPH MLF2 BUD13 UBL7 TACC2 STK11IP FBXO4 APOBEC3G PREX1 LIMCH1 HDAC1 PKP3 SNX3 MAPK3 TBC1D15 EBAG9 PTTG1IP NDUFAF3 CASC3 RAMAC DSP PI4KB PSMC3 ZBTB21 BLOC1S3 CCDC25 UBR4 LAD1 PCNP TMEM230 BCAS3 PAXX RBM5 AKAP9 MFAP1 CYBRD1 LCP1 LYSMD2 FNIP1 LLGL2 GSS MTCL2 SEMA4B SIRT1 SYNRG MAP3K8 MEF2D TJP3 SNTB2 CNOT2 CNNM3 EIF4G1 PTPN14 TBC1D4 TAOK3 RTN3 SEPTIN9 RB1 NCAPD2 RPS10 NAA30 SRCIN1 MCRIP2 BAIAP2L1 RANBP3 GPHN HTT PLEKHA6 GGNBP2 MORC2 MTDH DKC1 ATXN2L NUFIP2 RING1 MYO9B SLK NHSL3 DPM1 OCIAD1 RNF123 DENND4A SDAD1 FAM53C HNRNPU PHC3
Column: 41598_2020_64534_MOESM4_ESM.xlsx-Supp_TableS3-Gene_names
Caption: fractions were analysed, yielding 1,929 unique phosphosites mapping to 1,130 unique proteins (Supplementary Table **S3**)  Supplementary .Table S3

Paper: PMC7224374
